Source: Rummagene, which extracts columns of genes from supplementary tables. Genes are given as human symbols even where the study used another organism, and not in the table's order.

Genes (13): ALPL CDK2AP1 CYFIP1 ETS1 EXTL3 FAM110A MAF MAML3 PITPNM2 PRPF19 RASAL3 SH3PXD2A SMYD3
Column: v1.xml-Table_1-Gene

Paper: PMC4854773
